Paper: PMC4317915
Source: Rummagene, which extracts columns of genes from supplementary tables. Genes are given as human symbols even where the study used another organism, and not in the table's order.

Column: cas0105-0779-sd1.docx-0-Gene
Caption: real-time PCR analysis were performed as previously described(16) with the PCR primers listed in **Table S1**
Genes (8): ZEB2, SOX2, ERBB2, ZEB1, SNAI1, HPRT1, NANOG, SNAI2
